Paper: PMC4281563
Gene lists read by software from the paper's tables and supplementary files (Rummagene). Names were converted to human gene symbols, whatever the organism studied; row order is not kept.

Column: supp_29.1.39_SuppTable1.xlsx-Stably-paused_genes-Ensembl_Gene_ID
Caption: Supplemental Material
Genes (56): POLG2, FOS, ZNF143, PSEN1, DLL4, SLC7A5, GSTO2, OAT, PRKRIP1, EDC4, CSRNP2, APTX, SUPT16H, SLC35E3, ZNF584, PCSK5, DYNLRB1, IPO9, ARHGEF1, ING1, PABPC1, SNAPC5, RELT, IK, UBC, ARF4, EHD1, KRT15, SERTAD1, GADD45B, NXF1, GPN2, ATF3, TOM1, CITED2, BSCL2, ACOX3, RUNX1, CDK7, GANAB, PTPN6, NAT10, SNX14, TULP3, WBP1L, TMF1, VAMP1, RSRP1, SCFD1, POLB, MOV10, ADNP, CSNK1G1, AMDHD2, UBB, CLU

Column: supp_29.1.39_SuppTable1.xlsx-Stably-paused_genes-Associated_Gene_Name
Caption: Supplemental Material
Genes (57): PSEN1, AMDHD2, WBP1L, MOV10, FOS, DLL4, RELT, ACOX3, RUNX1, UBB, POLB, TULP3, NAT10, OAT, ZNF584, CSRNP2, RSRP1, ARF4, GANAB, CLU, CSNK1G1, SNAPC5, CITED2, ADNP, CDK7, ZNF143, PCSK5, PTPN6, SNX14, VAMP1, IPO9, KRT15, PRKRIP1, POLG2, BSCL2, GPN2, PABPC1, ATF3, IK, SUPT16H, ARHGEF1, GSTO2, EDC4, GADD45B, DYNLRB1, NXF1, APTX, SCFD1, TMF1, UBC, TOM1, SLC35E3, SERTAD1, SLC7A5, SYNRG, EHD1, ING1

Column: supp_29.1.39_SuppTable1.xlsx-Non-paused_genes-Ensembl_Gene_ID
Caption: Supplemental Material
Genes (1075): ZNF784, FADD, GTPBP2, H4C3, RPS24, SUMO2, NABP2, MRPL51, MVP, CAV2, JUND, CCDC24, GPATCH4, FAM217B, RPS12, EME2, NIT1, TLNRD1, PRORP, WBP1, NFKBIA, RPS3, RPS18, RPL7A, ACADVL, HSD17B8, ARL6IP4, TRIM28, ATP6V1F, TOR1B, CLDND1, ZNF263, TIMCC, HYAL3, PSMD8, HOXB9, USP22, FTL, GINS2, CYB561D2, SLC16A5, NUDT15, HNRNPU, EXOSC6, MRPL34, CCNA2, RTL8C, ZNF557, WNT16, EPM2AIP1, ATXN7L3B, EEF1D, CCN1, ZNF497, RPS2, SNAPIN, TMEM42, TOP2A, ATN1, KIF20A, CCT6A, SSH3, PUF60, NUDT22, ZFP36L1, CLDN7, TPT1, ITPRIPL2, TMEM134, PALLD, HDDC3, AP4M1, LENG1, RPS11, PLPP6, DNAJB9, MARS2, ZNF687, PLEKHN1, LAMTOR2, EIF5A, RPL29, WDR83, KITLG, CD320, H2AC7, METTL23, ACTB, MRPS18B, SF3A2, COA4, EIF6, C8orf82, CLK3, CCDC142, PPAN-P2RY11, MAF1, LIPT2, NAXE, NME2, SELENOH, DCXR, ELP5, MRPS2, IRS1, ARL4A, RANGRF, ACTG1, LRRC24, RPL22L1, RPL12, STOML2, DPYSL2, THAP7, ZNF692, CSTF1, FDPS, RAP2B, SPOUT1, FEN1, FKBP4, CRLF3, CYB5D1, TNS2, ZNF446, LAMA2, MDP1, TSPAN31, TLCD1, RPL18, TRIM52, ATRAID, H1-10, RPS10, C19orf53, PCNA, ZFP41, MRPL24, GPRC5C, PSMD7, NOP14, RPS16, RPS21, C21orf58, ID3, HIGD2A, PCF11, U2AF2, GINS3, SLC25A4, THEM6, SHC1, TAF10, NAA80, KLHDC2, MARCKSL1, RPL31, ENO3, TRIM47, RETREG2, PPRC1, MED31, RPL35, POLE3, RPS26, BCL2L12, PRR7, CTSB, PPP1R10, CDKN1B, EGR1, PNPO, RGL2, EMC9, RPL36A, SMNDC1, NDUFA2, ATP5MC1, MT2A, FIZ1, RSAD1, ATP5MC2, GATAD1, WDR54, BICD1, ACIN1, SF3B4, CAV1, PPP1R11, EIF2S2, POP5, RPL23A, MZT2B, EEF1B2, CDC25B, HMGA2, GRHPR, TRAPPC1, CCT5, ATP6V0B, NDUFAF8, CEBPB, THTPA, JUNB, DYNLT1, TIMM8B, TSPYL4, LMNB1, HNRNPA1, MTFR1L, HYPK, PSMB10, SRSF1, MBOAT7, SERPINH1, GPS2, CARHSP1, HES1, IRF2BPL, LYPLA2, ZNF572, ABCB6, TMA7, ZBTB45, MSH5, UBE2M, DALRD3, EEF1A1, GAPDH, HEXIM1, HOXB3, MVK, FMC1, RXRB, ENSA, UBE2Q1, HSPE1, RRP36, HYLS1, TMEM179B, APOM, DLX2, YRDC, TSTD1, CYTH2, HSBP1, CCNB1, ZNF789, SCNN1A, MCM3, RPS4X, RPL28, TUBB, DONSON, CPOX, RPL37, OXLD1, DUSP28, DDAH2, MRM3, ATP5ME, SNX21, AKAP12, ID1, CBX5, CHMP2A, C8orf33, POFUT4, COPS6, CNP, KLHDC3, CLDN4, RDH14, C19orf33, HTRA2, CBX3, H3C13, TIMM13, TEN1, VPS9D1, TMEM43, RPL6, SLC68A1, H2AC21, RPSA, PAICS, CHCHD1, C1orf122, AEN, HOXB6, NIP7, ZNF580, EMC6, TRMT5, NSA2, CKB, UFSP1, POLD2, NOP16, GRWD1, MALL, CHCHD10, GADD45A, ADIRF, MBLAC1, ZFP36, CCDC124, LRRC14, C14orf119, CREB3L4, BCL2L1, RPL27, AP1S3, RNH1, SNRNP35, CPSF7, RPL13, SEMA4C, SPATA20, PKMYT1, EIF4A1, SRP9, RPS14, PTPN18, ABT1, MRFAP1L1, COX6A1, RABGGTB, TMEM250, RHBDD3, SNRPA, PTRH2, DDX17, COASY, RPL41, TREX1, IER5L, TYMP, RCCD1, TRIM41, RPLP2, GSTZ1, PFDN5, THNSL1, CD68, RPP21, FASTK, PRDX6, SYS1, PNRC1, KLLN, H2BC26, METTL27, PGLS, PDHB, NOXO1, MRPL36, KRT19, DKK1, PARS2, ZNF594, RPLP0, GNG5, PSMC3IP, LZTS2, GPAA1, HAS3, DPM3, ANTKMT, MCM5, H1-2, LRRC51, SPRYD4, TOMM6, TUBA1B, MPLKIP, SFN, MORF4L1, FOSL1, MROH6, LSM4, TXNDC17, MAZ, SPATA33, SLC38A2, STK16, CHCHD2, HNRNPAB, CHTOP, GNL3, ASF1A, UBALD1, PSMC3, PHLDA1, MAT2A, DMAC2, CHKB, YTHDF2, NOL3, RRS1, PCBP2, ROMO1, HINT2, SHMT2, PLEC, PHPT1, PSMD2, SLC16A13, SERF2, SFR1, UQCC2, COMMD5, SURF2, TRAPPC4, APEH, RNPEP, FAM32A, KRTCAP3, CDC42SE1, ARRDC1, CHAC2, PDP1, C1QBP, H2AC13, RRM2, SPAG7, CFAP68, TONSL, PUS3, DNLZ, NXT1, NDRG4, SCAND1, C1orf216, ZNF3, ATG16L2, HLA-DMA, SLC29A2, H2AZ1, RBIS, RPL15, KHNYN, PPP3CA, ESRP2, NCBP2, PURA, S100A6, DXO, MRPL38, BYSL, IFITM3, POLR2I, COX8A, EXOSC4, RPA3, POLR1C, MAGEF1, H2AC11, RPP38, HOXA9, HNRNPA0, ERRFI1, PNN, TMCO6, SLC35A4, RFC5, SDR39U1, ABHD8, PPIB, TOE1, B3GALT4, JTB, SCD, CDK1, NDUFB4, DUSP6, MRPL16, FABP5, FBXO5, LRRC59, BBS10, RPF1, MRPS7, EZR, EIF3I, CLIC1, UQCC6, NDUFA6, RPL4, SLC33A2, SDHAF1, AP2S1, GADD45GIP1, KTI12, TSSK6, KANSL1, CTNS, ABHD14B, CIRBP, PPCS, C9orf40, TRIR, H4C16, MYL6B, HPS6, DPM2, GNAS, RBM4B, RPUSD3, PDCD2, GALT, TMSB10, CHMP4A, C6orf136, FTH1, TSPYL1, CNOT3, RPS20, EML6, RPS23, KLF4, ZNF146, CCAR2, HNRNPDL, DDOST, IFRD2, MLST8, ALDH1A3, TRMT112, ZMAT2, RNASEH2A, MC1R, RPS8, CBX8, DIDO1, RPL3, ZSCAN16, FAAP100, HMGA1, TAX1BP3, RNF113A, SAT1, RNF181, TFPT, TYW2, IER5, EIF2B4, H2AX, SRCAP, UTP3, MSMO1, UFC1, MRPS16, CDC20, MRTO4, KAZALD1, IMP3, KHSRP, BCL2L2, TMEM101, FTSJ3, HES6, EID1, DNAJC19, RPL36, ZNF646, MRPL57, ANAPC11, SERBP1, APEX1, MSH6, ZFP36L2, TOMM22, PYCR2, GDF15, NIPSNAP1, EEF2, TNFRSF12A, NTMT1, MRFAP1, CHRAC1, RPS3A, PRR3, CSKMT, NOP10, UBE2C, ZNF691, RAD9A, WDR83OS, CYB5B, MSX1, TMEM147, MANF, FAM219B, PAF1, ZBTB9, POLM, MST1, AP1G2, SLC25A5, SLC39A1, RPL19, APRT, SURF1, HNRNPL, PTBP1, EIF1B, WDR5B, ZNF219, ZNF689, SRR, POLR2L, FBXL6, SHARPIN, FDXACB1, PDAP1, FLAD1, DUS1L, CSTF2T, DCBLD2, PSMB6, ZNF593, MEPCE, CD2BP2, DEPDC1, PEX39, H1-0, NAT9, CLIC3, NKIRAS2, H3C4, PA2G4, GPX1, ORAI3, GEMIN4, LAMTOR1, RAB26, MBD3, IRF3, NAA20, ZNHIT2, ZC3H12A, ATG12, GSTO1, NHP2, SLC25A10, ABCC2, NT5C, MRPL53, GALE, POLL, ZBED5, NDUFAF3, HNRNPUL1, BAG6, HCFC1R1, HNRNPA3, NDUFA3, KLF10, RNF44, GTPBP3, GLI4, SMDT1, TRIM65, AP5S1, ZBTB3, RPL38, TNK1, S100A4, MCM7, DNAJC30, IQCC, RBM15, RCE1, TARBP2, TSSC4, NAPRT, DUS3L, REEP4, WDR24, ZC3H4, MRPS26, RPL11, RBM12B, DDX39A, SSU72, ORMDL2, INSIG1, MTA2, SFPQ, AGPAT5, PPOX, SLC50A1, ID2, JAGN1, MYC, FAM174C, CAPRIN1, TMEM258, UQCRQ, GPANK1, RTKN, CHMP1B, TP53I3, GPX4, TMEM256, PNRC2, POLR3E, MDM2, H3C12, FAT1, RAN, ARL16, ARF1, HOXC9, PTMS, NFE2L3, SIVA1, UNC93B1, CDK4, SF1, HS3ST1, ILK, XBP1, PDE4B, POLR2E, HGS, MED11, RPS6, RPL32, SLC52A2, BRD2, FOSL2, PSRC1, MRPS12, LONP1, SH3BGRL3, RPL34, PPAN, BCS1L, LTAP1, CYC1, ARHGEF39, BBLN, TIMM22, MALSU1, EIF5, LAMTOR4, SPCS1, NFATC2IP, ENO1, MYNN, COX20, MIDN, RMDN3, RPS15, TIPARP, TRPT1, RNF207, ATF4, ITGA3, DNAJC4, DERL2, RNASEH2C, DOK1, RNF167, CREB3, ZNF830, ACY1, TRAPPC14, NUCKS1, NIF3L1, MIS12, H2AC20, HSPA9, CAPNS1, COX7C, RPS19BP1, PIM3, PABPN1, TBCC, THOC6, ZNF740, UQCC3, METTL25B, ZNF414, ISG15, ARPC4, PSMB4, PDF, PHLDA2, BTRC, CNPY3, DHX30, C6orf47, RCC2, SLC25A28, KPNB1, FEM1A, TMEM80, COG1, NPM3, RPL17-C18orf32, TYMS, OARD1, UBA52, HNRNPC, AURKB, MYG1, PTP4A1, C6orf120, H3-3B, H4C11, EXOSC8, SEPHS2, PTRHD1, IER3, KIF18B, RACK1, DUSP2, MPI, EREG, RPL8, HMGN2, TRIM13, NAA38, S100A11, TIGD1, ZDHHC5, OST4, DMKN, MPDU1, RDH13, SLC75A1, ITPRID2, TMED4, RPS25, RPS28, BMP4, ANXA2, SS18L2, RPL26, TPM4, NR2C2AP, CDC6, H1-4, DHPS, H2BC21, DCAF11, HMBS, PSD, RPP25L, NONO, BCDIN3D, CKS1B, RPL35A, TSC22D1, CYBC1, SIGMAR1, CCND1, RER1, TYSND1, ZDHHC12, DNAJC14, PPIF, CALHM2, PCBP4, FKBP2, TUBG1, MID1IP1, CIAO1, PTMA, NME1-NME2, HMGN1, TSEN34, ILF3, SETD6, RUSC1, ADGRE5, MBD6, RASSF1, IMP4, MRPL20, TPRA1, TAF7, ENDOG, FAHD1, KRR1, HIRIP3, CACYBP, SSNA1, DHCR7, ABHD10, MEN1, SRPRA, RPS13, MAPK7, JMJD4, WDR36, ADPRS, TMEM126A, ZFAND2A, TRIB1, MYL5, MOGS, RPLP1, IFI30, FPGS, OVCA2, RPS29, TRIAP1, HSPA5, SLC39A7, IMPDH2, TM7SF2, TGFBR2, ISG20L2, LRRC41, IRF7, HNRNPD, GSTP1, ARPC4-TTLL3, NFE2L1, CUEDC2, C19orf25, APOBEC3C, GNL1, PHB2, MORF4L2, PLEKHJ1, SREBF1, RBBP4, HNRNPR, DTYMK, PPP1R15B, FASN, POP7, GPSM3, RBM3, PHF1, FAU, MRPL58, PAFAH1B3, SKIC2, CFAP410, CREBZF, EIF4B, RRAGA, SOX4, CLK2, ZNF276, ESPN, PHYKPL, HNRNPF, RPL10, UNG, RIC8A, ST6GALNAC2, BACC1, ADM, AMIGO3, EIF4A2, RPL36AL, SNRPE, ZNF48, RWDD2A, SMAD3, ZBTB48, MIF, SNRPD2, SLC25A11, MIEN1, TRIP6, TMED1, CDK10, TK1, SLC35B2, EIF1, PARP3, SRSF2, ATXN2L, RPL21, TNFRSF6B, NUDT16L1, S100A16, SPNS2, PET117, TGIF1, MT1E, PPP1R35, ERP29, GAR1, ESRRA, VTI1A, DUSP12, HNRNPK, ZNF513, NOP56, TINF2, RNF26, CSNK1D, RPS27, JMJD8, MIB2, HMGB2, TCF7L2, TMEM69, ARF6, PPDPF, MYL6, RPL22, RAD23A, PFKP, SLC9A5, KRI1, SNX17, PRRC2A, H2AC25, TUBB4B, NDUFA11, CSNK2B, RPL13A, TRNP1, CIAO3, AKT1S1, TRIM11, DDX39B, BANF1, HSPA8, PSMC5, SRRM2, NDUFB10, KAT5, KRTCAP2, RPL23, SLC26A6, TSR1, SYTL1, LTBR, RPL18A, EEF1G, SLC39A4, PEX26, MRPS30, COQ10A, COMT, YDJC, U2AF1, MRPS34, KREMEN2, PIH1D1, SF3B5, RPL10A, RPS27A, TMEM203, ARHGDIA, IDNK, SYCE1L, TPI1, PIGM, DDIT4, PIDD1, KBTBD4, KRT18, CPSF4, G6PC3, THAP1, CHPF, ZNF668, NR2F2, NDUFB7, PLSCR3, PMPCB, EIF2B2, ELMO3

Column: supp_29.1.39_SuppTable1.xlsx-Non-paused_genes-Associated_Gene_Name
Caption: Supplemental Material
Genes (1094): EZR, RPS6, H4C2, RNF167, RNH1, NR2F2, CCDC124, NUDT15, EIF1, POLR3E, CLDN7, DMAC2, RPSA, ZNF513, PSMC3IP, CAPRIN1, TBCC, DNLZ, UTP3, TYMS, POFUT4, CREB3, NUDT16L1, PARS2, DCAF11, RNPEP, TRIM11, GLI4, SNX17, FOSL1, LENG1, TIMM22, DPYSL2, TUBB, IRF3, COX20, OXLD1, IMPDH2, THAP7, EGR1, TLCD1, PMPCB, LAMA2, ABHD8, NFATC2IP, CHCHD1, NOXO1, H4C12, C8orf33, EIF2S2, TMEM69, RPL31, NFKBIA, MRFAP1, MEPCE, CPSF4, RPS3, CACYBP, TMEM134, ZNF593, TMEM203, ZC3H12A, LTBR, APEH, CREB3L4, RPP38, TLNRD1, SRP9, JAGN1, NIPSNAP1, THTPA, TIGD1, TP53I3, ASF1A, HNRNPA3, U2AF1, DNAJC14, H3-3B, POLE3, C6orf136, CHAC2, SNRNP35, SLC52A2, ADIRF, PDCD2, TUBG1, KLHDC2, SREBF1, PSMC5, RNASEH2C, KRTCAP3, DUSP28, DALRD3, UHRF1, EPM2AIP1, H3C4, ISG20L2, TYW2, PTRHD1, SF1, RRP36, RBM15, COMT, AP2S1, EIF4A2, HPS6, MRPL34, PSMD8, SLC68A1, AGPAT5, CYB561D2, ATN1, TSSK6, CSNK2B, HMGN1, TRNP1, AMIGO3, ZDHHC5, ZBTB3, RDH13, KHNYN, RPL28, IRS1, H2BC21, HNRNPK, TSPYL4, H2AX, SNRPD2, SLC16A13, MAF1, TPT1, TRIR, CPOX, ZFP41, SRR, NAT9, ZNF687, HSPA9, SNAPIN, PLSCR3, SYS1, PDF, INSIG1, LRRC14, PPCS, TMCO6, RPL35A, GATAD1, MID1IP1, CHRAC1, TIMCC, TRIAP1, FPGS, PHPT1, EEF1B2, RPL13, TMEM250, DNAJC19, TRIM65, FKBP4, NHP2, SNRPE, TPM4, NOP56, TRIB1, PPP1R15B, CUEDC2, MYL6, NDUFAF8, HIGD2A, MYG1, ZBTB45, MANF, RPS2, ZNF689, BTRC, HDDC3, EEF2, ATP6V1F, BCL2L2, BMP4, KBTBD4, TMSB10, SLC39A7, PRDX6, GNG5, TPRA1, MRPS34, IMP4, RPL37, ZBTB9, MIEN1, SPOUT1, PSMC3, RCE1, RPL10A, RNF113A, RBM4B, TMED1, ORAI3, ENO3, HSBP1, SLC25A5, FASTK, IFITM3, TXNDC17, CAPNS1, SEMA4C, MIB2, JMJD4, GAR1, CNPY3, CTSB, DPM2, SAT1, RBBP4, MBD3, MORF4L1, RPS8, ZNF146, IER3, CSTF1, PYCR2, DDX39A, PSMB6, NAA38, PIH1D1, CCND1, CDC25B, CLDN4, DCXR, ANTKMT, HS3ST1, GPX1, RNF181, EEF1G, UNG, EIF5A, ITPRID2, FEM1A, SLC33A2, HLA-DMA, MRFAP1L1, BANF1, SURF1, NDUFA2, MRPS30, POLD2, ARL16, RIC8A, CHMP4A, RXRB, NME2, CDKN1B, FADD, ARL6IP4, XBP1, UBALD1, ZNF691, THAP1, MVP, CYC1, ID3, SHARPIN, UBA52, DHX30, RAB26, RPS19BP1, CSTF2T, S100A11, PDP1, RPS13, TEN1, PIGW, SPATA20, SLC26A6, EEF1A1, EIF3I, ZNF557, HNRNPF, ENDOG, TOP2A, GPSM3, RPL36A, PPP3CA, WNT16, CSKMT, BCS1L, NOP10, ZNF740, SFPQ, DMKN, ZNF276, CHMP2A, CCNA2, IMP3, BAG6, LRRC59, CD320, CDK4, RPL36AL, ISG15, AKAP12, LYPLA2, ITGA3, IQCJ-SCHIP1, EIF1B, H1-10, PRR7, FKBP2, RBIS, RPA3, ZBED5, ZNF830, MRPS7, MT1E, PPOX, GSTO1, RPS26, C19orf25, LONP1, HTRA2, ID1, MRTO4, SLC38A2, TMEM42, LZTS2, PLPP6, SCO2, CHCHD10, GSTZ1, DONSON, RANGRF, MLST8, FAM219B, EIF2B4, RPS20, KHSRP, H2AC13, PIM3, COG1, SNRPA, H4C11, COASY, SLC25A11, ESRP2, TK1, RETREG2, ARRDC1, RPS11, CDK10, PNN, NFE2L1, PEX39, DDX39B, PAFAH1B3, CAV2, IQCC, SNX21, TIPARP, PNPO, NDRG4, KIF18B, CCDC142, PPIB, NONO, RPL34, RNF26, MAZ, SMAD3, SMNDC1, HEXIM1, SRSF1, MST1, ATP6V0B, ZNF414, H1-2, ARPC4-TTLL3, RAD9A, HSPA8, MBD6, PA2G4, PCF11, HIRIP3, TIMM8B, MROH6, ARHGEF39, NFE2L3, UQCC6, COX7C, MRPL58, ILF3, EME2, RPL8, APEX1, RMDN3, H3C2, HNRNPAB, RPL22, MBOAT7, ILK, MDM2, LTAP1, JUNB, UBE2Q1, PRRC2A, HNRNPU, CRLF3, DNAJC4, KANSL1, NCBP2, BCL2L12, HNRNPL, WDR54, DEPDC1, RPL32, ZFAND2A, NAA20, COX8A, RBM12B, ZNF48, RPL41, MBLAC1, ZNF446, CFAP68, ENSA, REEP4, BBLN, PARP3, GPATCH4, DOK1, YRDC, OARD1, DUS3L, H4C3, SERF2, SFN, RGL2, IFI30, MTA2, CIAO1, RPS12, S100A4, GALT, SETD6, SCNN1A, WDR5B, ARPC4, RPL4, RPL18A, IRF2BPL, RPS14, CTNS, PSRC1, GPX4, POP7, TRAPPC1, PSMD7, NAPRT, EIF2B2, IRF7, THOC6, MRPL24, EML6, KLF10, GINS2, FAHD1, RPL19, AP1S3, MRPS2, TGIF1, PFKP, UQCC3, ATP5MC2, PLEKHN1, C19orf33, UBE2M, TOR1B, AP1G2, TSTD1, CLK3, HNRNPD, NIP7, GTPBP3, HNRNPA0, CIAO3, MRPL36, C1QBP, H3C12, MSH5, C8orf82, FTH1, NDUFB7, ZFP36L1, RPP25L, ATXN2L, RASSF1, UQCRQ, SOX4, KLF4, TRMT112, RPS24, PAF1, CDK1, MPI, ERRFI1, PET117, G6PC3, PPP1R10, PHYKPL, FABP5, TSEN34, WDR24, CKS1B, VTI1A, RPL3, DUSP2, VPS9D1, GRWD1, RPS25, EXOSC6, TMEM126A, ACY1, H1-0, KPNB1, RCC2, HCFC1R1, TCF7L2, CHMP1B, GAPDH, KAZALD1, MPLKIP, ATXN7L3B, RRM2, OST4, MAGEF1, HSPE1, TAF10, DNAJB9, MRPS12, ABCC2, PPP1R11, DNAJC30, METTL23, TRIP6, H4C1, MORF4L2, ZNF668, BACC1, MCM7, LAMTOR4, USP22, RPS21, GNL3, NUDT22, NPM3, RPL6, PPDPF, CHKB, MSX1, NUCKS1, RABGGTB, TARBP2, RPL35, GNAS, MALL, RPL23A, HYPK, RPL27, COX6A1, UBE2C, AEN, POLR2I, SURF2, EEF1D, GSTP1, CLIC1, RPL17, RPS23, SHMT2, TSPYL1, TRPT1, MRPL51, TNK1, MPDU1, KIF20A, ABCB6, RPUSD3, FAM174C, NT5C, CYTH2, APRT, THEM6, CDC20, PEX26, SSU72, SPATA33, PLEC, APOM, MRPL57, RAN, C9orf40, TAF7, HMGA1, RPLP2, SLC35A4, GPS2, GADD45GIP1, PTRH2, MYL6B, ZFP36L2, FASN, RWDD2A, KRTCAP2, PPRC1, FAT1, PTBP1, SLC25A28, HYAL3, WBP1, H4C5, IDNK, CYB5D1, ZDHHC12, PHLDA1, RPL15, NABP2, MZT2B, HYLS1, TSR1, NOL3, U2AF2, ARF6, SLC16A5, MSMO1, WDR83OS, HNRNPR, MC1R, MOGS, PFDN5, SPAG7, TIMM13, PNRC1, NOP16, GTPBP2, WDR83, DPM3, RAP2B, DERL2, NIT1, FIZ1, NDUFB4, ESPN, LSM4, EMC6, NME1-NME2, ZNHIT2, RDH14, FEN1, ACADVL, NKIRAS2, S100A16, GINS3, ZNF594, TREX1, OVCA2, ZBTB48, ESRRA, SLC75A1, TONSL, CYBC1, SYCE1L, HOXB9, ZNF263, FAU, HOXB7, RPL10, KREMEN2, H2AC12, DLX2, RPL21, MARCKSL1, ZNF219, H3C13, MRM3, LAMTOR2, PPP1R35, DKK1, CPSF7, RSAD1, CLDND1, PSMB4, POP5, TOE1, LENG9, APOBEC3C, C6orf120, STOML2, RPS27A, SLC39A4, MAPK7, TYMP, FTL, SERPINH1, SPCS1, ELMO3, FAAP100, GEMIN4, ZNF789, H2AC4, BRD2, TSC22D1, EIF5, ACTG1, PPAN, NDUFB10, DYNLT1, CD68, PDE4B, HMBS, RPS4X, GDF15, HNRNPC, POLR1C, ITPRIPL2, PHB2, NDUFA6, TRAPPC14, MALSU1, NDUFAF3, STK16, ZNF646, MEN1, ABHD10, FDPS, PIDD1, H2BC17, MRPL16, MDP1, TNFRSF12A, AURKB, RPLP1, DUSP12, NXT1, METTL25B, HAS3, JTB, COMMD5, SRSF2, GPANK1, TMEM256, CKB, H2AC11, MED11, CHTOP, H2AC17, RRAGA, C14orf119, CLIC3, TRIM41, UNC93B1, SLC9A5, ADM, COA4, H2AC20, ATRAID, DDOST, TMEM179B, PAGR1, HGS, SELENOH, PDAP1, LAMTOR1, AKT1S1, EID1, TRIM13, TMED4, ZC3H4, ATP5ME, KRR1, DDIT4, TFPT, TRAPPC4, PALLD, NIF3L1, MRPS16, THNSL1, ZNF497, MCM5, PIGM, EMC9, DHPS, KLHDC3, DHCR7, BCDIN3D, FAM217B, TUBB4B, KRT18, TMEM147, IFRD2, AP5S1, TPI1, RPL36, RNF207, TNS2, RPL23, RPL11, CBX8, SCAND1, HINT2, H2AC25, TGFBR2, CCT5, MRPL20, RPLP0, MARS2, SRRM2, RHBDD3, PSMD2, HOXB3, SKIC2, BICD1, PPIF, EIF6, TSSC4, HOXA9, HMGB2, ENO1, ZMAT2, PTMS, RPP21, ELP5, C19orf53, CALHM2, LMNB1, ST6GALNAC2, ID2, RPL22L1, RNF44, TMEM43, LIPT2, H2AC15, RTL8C, MVK, COPS6, PUS3, CBX5, PTPN18, LRTOMT, HNRNPUL1, ERP29, KTI12, NSA2, RPL7A, ZNF580, SPNS2, CIRBP, ARL4A, MED31, MRPS26, PHLDA2, KITLG, ANXA2, POLR2E, CCDC24, SF3B4, PPAN-P2RY11, CYB5B, RPL26, TRIM28, EIF4B, PABPN1, TOMM6, MT2A, MYL5, CCT6A, SRPRA, TMEM80, MRPL38, DDX17, CDC6, ABHD14B, MIDN, ORMDL2, PCBP2, HOXB6, SLC39A1, PTP4A1, CSNK1D, BBS10, SS18L2, POLM, CLK2, H4C16, MYC, TUBA1B, FDXACB1, RRS1, DCBLD2, GPRC5C, SIVA1, ZNF784, GADD45A, PCNA, CDC42SE1, FAM32A, RPS27, TYSND1, SYTL1, HMGA2, MIF, CBX3, HSD17B8, PLEKHJ1, DUSP6, SLC29A2, NR2C2AP, ADPRS, ATG12, TRMT5, ZNF572, RPS16, RPL13A, RPL38, PURA, C17orf100, PUF60, CREBZF, PDHB, H2AC7, MYNN, SLC25A4, RAD23A, UQCC2, METTL27, ZNF3, ZNF692, TM7SF2, H1-4, TMEM258, RPL12, EXOSC8, PHF1, RBM3, UFSP1, RTKN, HNRNPDL, EIF4A1, GNL1, ABT1, NAXE, TMEM101, BCL2L1, CAV1, KRT19, PGLS, FBXO5, DXO, GRHPR, RACK1, JUND, PSD, EXOSC4, KAT5, C6orf47, RPS28, HNRNPA1, CEBPB, GPAA1, NTMT1, FTSJ3, PTMA, MTFR1L, RPL29, SDHAF1, S100A6, SLC50A1, H2AZ1, MRPS18B, CHPF, ACTB, C1orf122, ALDH1A3, H2AC21, DTYMK, RPF1, RPS18, SHC1, ZFP36, SRCAP, HES6, PAICS, RPS3A, RCCD1, SF3A2, EREG, KRI1, KLLN, UFC1, SEPHS2, TSPAN31, HES1, AP4M1, PKMYT1, ROMO1, ARF1, TNFRSF6B, FOSL2, HOXC9, TAX1BP3, NOP14, ATP5MC1, H2AC14, DUS1L, COQ10A, H3C10, ATG16L2, SLC25A10, ATF4, HSPA5, MAT2A, BYSL, CNP, TMA7, PNRC2, RFC5, CCN1, POLL, CCAR2, SF3B5, SDR39U1, SSH3, RNASEH2A, IER5L, CARHSP1, SLC35B2, FBXL6, CD2BP2, GALE, YDJC, SPRYD4, RER1, IER5, C21orf58, MCM3, RPL18, CCNB1, SUMO2, PRR3, TOMM22, RUSC1, RPS10, RPS29, WDR36, CHCHD2, H2BC26, POLR2L, MIS12, SIGMAR1, SCD, DIDO1, CFAP410, ACIN1, MRPL53, LRRC41, PCBP4, DDAH2, LRRC24, TRIM47, H3C1, RPS15, ARHGDIA, YTHDF2, C1orf216, SFR1, B3GALT4, HMGN2, ANAPC11, TRIM52, PSMB10, ZNHIT3, CNOT3, SERBP1, SH3BGRL3, H4C4, SMDT1, TINF2, FLAD1, SSNA1, NDUFA3, ZSCAN16, JMJD8, NDUFA11, MSH6
